Gene lists read by software from the paper's tables and supplementary files (Rummagene). Names were converted to human gene symbols, whatever the organism studied; row order is not kept.

Genes (16): SIRT4 SIRT2 HDAC3 EZH2 KDM4D SIRT6 PRMT1 SUV39H2 PRMT5 SUV39H1 KAT2B KDM3A EP300 KDM4C KDM1A SIRT1
Column: 10585_2022_Article_10163.nxml--Epigenetic_enzymes
Caption: to enzymes that mediate methylation and acetylation and their roles in CRC metastasis (Table **1**)  Enzymes related to posttranslational modification and their mechanisms in CRC metastasisp300CBPPCAFHDAC3HDAC2 and HDAC3SIRT1SIRT6SIRT2SIRT4EZH2SUV39H1SUV39H2PRMT1PRMT5LSD1JMJD2CJMJD2DJMJD1A

Paper: PMC9338907
